Gene lists read by software from the paper's tables and supplementary files (Rummagene). Names were converted to human gene symbols, whatever the organism studied; row order is not kept.

Genes (11): BBS9 C12orf57 C2 C3 C4A C5 C6 C7 C9 PLAC8 SUPT20H
Column: Table1.DOC-0-No; Table1.DOC-1-No_CompoundLipinskiGhoseVeberEganMueggeGI; fphar-14-1181951.nxml--NO
Caption: Click here for additional data file

Genes (20): AKT1 AR CTNNB1 EGFR ESR1 FYN LCK LYN MAPK1 MAPK11 MAPK14 MAPK8 NR3C1 PIK3CA PTK2 RELA RXRA SRC STAT3 VEGFA
Column: Table1.DOC-2-Target
Caption: Click here for additional data file

Paper: PMC10164760
